Gene lists read by software from the paper's tables and supplementary files (Rummagene). Names were converted to human gene symbols, whatever the organism studied; row order is not kept.

Genes (6): ALOX12, CYP1A2, CYP2C8, CYP2C9, CYP3A4, PLA2G2A
Column: main.nxml--Term

Genes (22): ACHE, AKR1B10, BCHE, CES2, CYP2C19, ESR1, F3, GPBAR1, HMGCR, HSD11B1, IGF2R, IL1B, NPC1L1, NR1I3, PIN1, PLA2G4A, PTPN1, SLC1A3, SLC27A4, SLC6A4, SREBF2, USP7
Column: mmc1.docx-2-Targets_of_EZD
Caption: Multimedia component 1

Genes (22): BACE1, CNR1, CNR2, CYP17A1, FABP1, FABP4, FLT1, HIF1A, IARS1, MPI, NOS2, NR1H3, PPARA, PPARD, PPARG, PREP, PTPN11, SCD, SHBG, TAOK3, TERT, VDR
Column: mmc1.docx-2-Targets_of_EZD_1
Caption: Multimedia component 1

Genes (21): AGTR1, CACNA2D1, CEL, DNMT1, DRD2, FDFT1, IL6, MDM2, NCOA1, NOS3, NR1H2, PARP1, PDGFRB, PLA2G2A, PRKDC, PTGS2, RXRA, S100B, SLC6A3, TNF, VEGFA
Column: mmc1.docx-2-Targets_of_EZD_2
Caption: Multimedia component 1

Genes (22): APP, CETP, FADS1, GCK, HMOX1, HRH2, HTR2A, IDH1, JUN, LIPE, MAOA, MAP3K8, MAPT, MPO, NAMPT, NR1H4, P2RX7, PDE3B, PRKCD, RBP4, STAT1, TSPO
Column: mmc1.docx-2-Targets_of_EZD_3
Caption: Multimedia component 1

Genes (21): CCND1, CTSB, CTSS, ECH1, EGFR, ELOVL6, FPR2, GOT1, GPR55, HDAC8, HSP90AA1, HSPD1, LAP3, LGALS3, MIF, NMBR, PHLPP2, PRKCE, RUVBL1, YAP1, YWHAZ
Column: mmc1.docx-2-Targets_of_EZD_4
Caption: Multimedia component 1

Genes (20): CD14, CREB1, EIF4A1, FABP2, HNRNPA1, HSP90AB1, HSPA5, HSPA8, MAG, MAP3K7, MGMT, MMP1, MMP9, PABPC1, PDPK1, PFKFB3, PSEN1, SERPINE1, SIRT3, SMARCA4
Column: mmc1.docx-2-Targets_of_EZD_5
Caption: Multimedia component 1

Genes (22): ALDH2, ALOX12, CPT1A, CYP1A1, CYP2C8, DRD4, ELAVL1, F2, GSK3B, HSD17B1, HSP90B1, IGF1R, MMP2, NOX4, P4HB, PIK3R1, PON1, RPS6KA3, TNFRSF1A, TTR, VCAM1, XDH
Column: mmc1.docx-2-Targets_of_EZD_6
Caption: Multimedia component 1

Genes (22): ADH5, AKR1A1, AKT1, ALK, CA1, CAT, CFTR, CYCS, DPP4, EEF1A1, ERN1, FTO, GRIN2B, IGFBP1, IGFBP2, IGFBP3, KDM4B, MERTK, NR4A1, RXRG, SRD5A2, USF1
Column: mmc1.docx-2-Targets_of_EZD_7
Caption: Multimedia component 1

Genes (21): ALB, ALDH1B1, AOC3, CASP9, COMT, CTRC, CYP2D6, GFER, HMGB1, INSR, MAPK9, NR4A2, OPRM1, PCSK7, PDK4, PSEN2, SIRT1, SMAD3, STAT3, VCP, YARS1
Column: mmc1.docx-2-Targets_of_EZD_8
Caption: Multimedia component 1

Genes (21): ADRB2, APOA2, CYP3A4, DGAT1, EHMT2, EIF2AK3, GSR, GSTP1, HSD17B11, LRP6, MAOB, MAPK8, MT-ND6, NDUFS1, NFKB1, PIK3CA, PPP1CA, SHH, SIRT5, TGFBR1, THRB
Column: mmc1.docx-2-Targets_of_EZD_9
Caption: Multimedia component 1

Genes (20): ADRB3, ATP1A1, BCL2, BIRC2, BIRC3, CASP6, CTSD, ENPP2, FOS, GANAB, GC, HTR1A, HTR1D, HTR7, MCHR1, OPRD1, REN, TLR2, TLR4, TP53
Column: mmc1.docx-2-Targets_of_EZD_10
Caption: Multimedia component 1

Genes (21): ABCB11, ACACB, ADCY10, CASP8, CFD, CPB2, CXCR2, CYP2C9, DHCR24, FASN, HTR3A, ICAM1, MTOR, PRSS1, ROCK1, SF3B3, SLC10A1, TBK1, TGFBR2, TKT, XBP1
Column: mmc1.docx-2-Targets_of_EZD_11
Caption: Multimedia component 1

Genes (20): ABCC2, CASR, CCR2, CHUK, CPN1, CYP1A2, ELANE, GSTM1, HFE, HNF4A, IKBKB, LDLR, LIPA, MAP3K5, NFE2L2, NR0B2, NR1I2, PRKCZ, SLC2A1, STK17B
Column: mmc1.docx-2-Targets_of_EZD_12
Caption: Multimedia component 1

Paper: PMC10568095
